Paper: PMC8421392
Gene lists read by software from the paper's tables and supplementary files (Rummagene). Names were converted to human gene symbols, whatever the organism studied; row order is not kept.

Column: 41467_2021_25673_MOESM4_ESM.xlsx-Fig_S3-Unnamed_3
Genes (18): SP1 SMAD4 HSF1 LEF1 FOXO4 MYOD1 HIF1A TRIM63 POC1A JUN ELSPBP1 NFE2L1 YY1 IRF8 ETV4 E2F1 SREBF1 NRF1
